Paper: PMC3498381
Gene lists read by software from the paper's tables and supplementary files (Rummagene). Names were converted to human gene symbols, whatever the organism studied; row order is not kept.

Column: pone.0048875.s007.doc-0-Table_S2_Homotypic_TMD_Interaction_P-values_Using_Tukey-Kramer_Method; pone.0048875.s006.doc-0-Table_S1_Homotypic_TLR_Interaction_Grouping_Information_Using_Tukey-Kramer_Method_and_95_0_Confidence_Interval_p_0_05
Caption: performed to analyze any significant differences between all possible pairs of average interaction potentials (**Table S2**)  Homotypic TMD Interaction P-values Using Tukey-Kramer Method. (DOC)  Click here for additional data file
Genes (11): TLR2 TLR10 TLR3 TLR5 TLR1 TLR8 TTN TLR6 TLR7 TLR9 TLR4
